Gene lists read by software from the paper's tables and supplementary files (Rummagene). Names were converted to human gene symbols, whatever the organism studied; row order is not kept.

Genes (19): DNAJB1, AHSA1, DNAJA1, CCT4, HSP90AA1, HSPA6, DNAJA3, HSPB9, HSPB8, CRYAB, HSP90B1, HSPA1L, HSPA4, HSPA1B, CHORDC1, HSPH1, HSPB1, BAG3, HSPA1A
Column: cb500062n.nxml--Unnamed_0
Caption: We characterized the impact of stress-independent HSF**1**  mRNA and Protein Level Alterations for Select Cellular Proteostasis Factors Induced by Stress-Independent HSF1 Activationagene symbolCytosolic Components of ATP-Dependent Chaperoning PathwaysHSPA1AHSPA1BHSPA1LHSPA6DNAJA1DNAJB1HSPH1HSPA4BAG3CCT4HSP90AA1CHORDC1AHSA1Small Heat Shock ProteinsHSPB1HSPB8HSPB9CRYABER Folding ChaperonesHSPA5 (BiP)GRP94Mitochondrial Folding ChaperonesHSPD1 (HSP60)HSPE1 (HSP10)DNAJA3HSPA9 (mtHSP70)

Genes (1384): TTC1, CHAF1B, MOV10, DPH5, DDX42, SPAG1, CUL3, STX7, CALR, CAMLG, TPGS1, ENPP4, CSN2, GFPT1, ACAT1, ADK, NUDT5, DNM2, TOMM22, CKAP4, PFDN4, HMGN2, BRK1, VPS16, LYN, RPN1, NAA16, ABCB7, CNBP, KNTC1, PSME4, COPS5, NRDC, GTPBP4, EEF1A1, G6PD, EXOC1, PGK1, RTF1, HK2, NOP58, BOLA2, UBE3C, CIAO2B, LIMA1, MFAP1, GGA1, PLEC, OXA1L, PEX1, DNMT1, EDC3, NSF, SAFB2, MYH14, PGAM1, MLF2, ANXA6, WDR18, PCBP2, VBP1, JPT1, CALD1, SET, HIP1, EXOC5, THADA, ARF1, CPSF7, STRAP, ARF3, ETFA, EMD, FUBP1, WBP11, SND1, PARD3, FEN1, RO60, PPP2R1A, PFDN5, SYNC, RBM8A, NRBP1, COTL1, TRMT1L, ESYT2, CAPZB, HSPA8, CRLF3, PBRM1, SRP72, ZZEF1, CTCF, APMAP, TNPO3, NXN, CALB1, XAB2, TLK2, UPF1, WDR12, BROX, HNRNPF, XPOT, PFDN2, CHD8, ACSL1, POTEJ, SNX9, HMGN5, PHB1, VPS4B, SEC13, TTK, COX5A, CHCHD4, UACA, HMGB1, LDHB, MYH10, CHAF1A, VIPAS39, CLIC4, HSF1, PWP1, ARFGEF1, EEF2, VAT1, KIF7, VDAC1, STAU1, GRB2, NUP43, NME1, SRRM2, PPIA, CWF19L1, MCM7, SURF4, BUB3, RBM14, THOC1, CHD1L, COPA, BTF3, HAT1, DUS3L, ISY1, GSTP1, GDPD1, UCHL5, RBM25, SART3, PKN1, CUL2, DIP2A, IDH3B, SF3B4, CRKL, PYURF, UBR7, UBR5, CWC15, MMS19, TES, NEFH, BCAS2, COPS6, IPO5, TRIO, FKBP5, TRIP6, ACOT7, SPTAN1, STT3B, UBE2C, MTX1, ECI2, PSIP1, HDAC2, GMFB, GTF2B, RPA1, AIP, MED15, NTMT1, RGS11, HNRNPK, MALT1, UCHL1, BANF1, ABRA, USO1, TCF25, EIF3D, NOL6, OGT, FLII, RPAP1, TMED9, PRDX1, SRP68, EEF1G, HTT, PMVK, NAA15, GCC2, XPO7, PPIB, TP53, SRP19, PPP6R3, GNL1, MAT2B, NUMB, PNPT1, EIF3F, EIF3K, EIF2A, CNOT9, PRMT1, EIF3L, WAPL, NAT10, MXRA7, VPS4A, ASH2L, CCNT1, PSME3, CUL5, NOP14, HNRNPC, PEX19, GNL3, PRDX2, NCBP1, CADM1, GABPA, PSMD3, NUP98, URB2, ATAD2, PLOD2, NLE1, COPS7B, RBBP9, UBA5, RRBP1, RBM22, AIMP2, DDX28, WDHD1, CBR3, LZIC, DDAH1, HDAC1, PTMA, AGL, STMN1, HMGB2, TCEA1, ASCC2, PAF1, KIF2C, RRP8, PRPS2, CAND2, GBF1, B3GALT4, MED24, SAAL1, RAN, GANAB, PDIA3, ACTN4, DDI2, HCFC1, BZW2, ATAD1, MAP1B, GCFC2, AIMP1, EPS8, ARMC6, AP3S1, UHRF1, MTPAP, ANLN, PPWD1, TACC2, SRP54, MLEC, PPP1R12A, RBM28, APOBEC3H, CAP1, SPAG7, TXNRD2, GNPNAT1, DHX37, AUP1, CASP6, AP1M1, NUP85, SAFB, SNRPD1, UBE2N, MYH9, GLOD4, XPO5, AP3B1, NKRF, STX4, IDH3A, DRG1, PELO, BRAT1, CALU, GHDC, POLR1D, SMC4, POLR2I, PEX14, THOC3, KTI12, EEF1D, TOMM40, RRAS2, SRPK2, SFSWAP, RFK, EIF3G, NPM1, ILK, TSNAX, CSN3, NONO, IFT27, WIZ, SIRT1, NUP88, GATD3, GPN1, WDR44, ACACA, SUPT6H, IPO9, HMMR, NFU1, DSG2, STAT3, UBA6, TXNRD1, EGLN1, ECH1, GALM, RIOX1, TIGAR, MTA2, CYB5A, TRPM5, PDCL3, RHOA, ECPAS, BRCC3, RBBP6, TRUB1, BCAT2, DCTN1, ILF3, EIF3B, CSNK2B, GRSF1, CPSF6, ANXA11, PPP1CB, SFPQ, MANF, PSMD9, TXLNA, SNRPD3, HMX3, OLA1, G3BP2, BRAP, UBE2B, PCM1, GOLM1, SMG8, BAZ1B, ADGRL2, NDRG2, HSBP1, BMI1, HERC5, FAM3C, EIF3M, PARP1, AKT1, SRSF4, RAP1B, MEPCE, EEA1, MRE11, SAE1, STAM, TFAM, DRG2, RAB35, POLR3A, FLOT2, UBE3A, HMGN1, NEDD8, GCN1, PAGR1, STK39, MMGT1, FSCN1, AAGAB, SCRN1, SBDS, CLIC1, MYH11, RHOC, CHD4, ABCC4, SGTA, ARFGEF2, IKBKG, CAP2, PGM1, GNE, SRGAP2, HK1, ERP29, RSU1, SRSF7, CCAR1, ABCD2, XPO1, CLIP1, NUCB2, DEK, VPS53, CPSF1, TMTC3, SFXN4, SPC24, ACLY, MYO1B, MDC1, MT-CYB, ACBD3, TSN, GSTT2, MRPL58, PPT1, GPKOW, CYCS, COQ3, MCM5, MAP4, NME2, SNW1, IPO7, GPT, DDX55, NUDT21, SUMO1, TLN2, NASP, KIFBP, SAR1A, IPO11, HNRNPR, NOC4L, TIMM44, PAK2, NOP56, CCNK, RBM4, NUDC, PREB, TNPO1, AASS, TACO1, ORC5, STRN, MIF, CBX3, SNRPD2, GAK, KRI1, CCDC6, POLR2G, CNNM3, CSTF3, ENSA, MYL6, DDB1, DDX17, RAB8A, DDX20, ELOA, DERA, UBA3, MCM6, PSME2, PWP2, UBA1, CENPK, PPIL4, HDHD5, TPP2, NCLN, PABPC1, MED18, TOP2B, ADRM1, SPAG5, CSTF2, PIAS1, INF2, C1QBP, CDC42BPB, DNPH1, WDR6, NMD3, CPSF3, PRUNE1, COPS4, UGDH, TPM2, SPART, TFRC, WDR1, MTF2, NBN, SCPEP1, UBE2S, NFXL1, BPNT2, HELLS, RFC2, AGK, VPS29, SYMPK, TRRAP, PSMD1, FDPS, PRPF3, SAMM50, ACOT1, UQCRC1, SLTM, ORC3, BIRC6, TBCD, RRP1B, SPEN, TWF2, LMAN1, COG6, ULK3, PEG10, EHD4, ERO1A, MACF1, PSMD8, ILF2, OGA, HSPB1, SNRPA, HACD3, DDX51, PRPF31, EWSR1, UBE2T, NIPBL, UBE2O, ITM2B, AP2M1, LAMB1, RTN3, GRHPR, CAV1, CASP2, ERP44, SRPRA, UAP1, TOE1, CSE1L, OSBP, MCM4, AP1B1, POLDIP3, IWS1, NT5C, HAX1, SSBP1, SKIC3, MPZL1, PPID, FAF1, EIF1, ARCN1, BTAF1, RIF1, NCOR1, HAUS7, SKIC8, PSMF1, PRDX3, VPS35, NUP50, XRCC6, NF1, SF3B1, DHX15, DCTN2, CARM1, DDX54, ELOB, MKRN2, SNX5, BPNT1, DOHH, HSD17B10, MCM3, TOR1A, ATXN2, SNX2, MRM3, HEBP1, STK38, COMT, PPP1R3A, XRN2, PQBP1, RAB2B, DDX21, NOL11, RFC4, NOL10, TBL2, PCNA, PSMG1, TPM4, P4HA1, EBNA1BP2, GPD2, CD81, BAG2, YBX3, SF3B2, PLD3, GRWD1, UNK, SCRN3, ANXA2, ADH5, CUL4B, MPRIP, SOAT1, FHL1, IDE, CENPF, DHX40, CASP7, DDX47, TNPO2, SRSF5, SMC2, SRSF1, PIN1, XRN1, KDM1A, MSH2, XPO6, FLNB, YLPM1, SURF2, EIF3C, TKT, SUMF2, NPC1, ALDOA, NOC2L, G3BP1, HNRNPL, TRAP1, VAPA, KLC4, RPL14, RASA1, VAC14, TIPRL, ELP4, RAD50, AKAP1, AKT2, HAUS6, TUFM, REPS1, AHSA1, CDK6, GNA13, CKAP5, MRI1, PPME1, CCT6A, HADHA, KIF15, ACTN1, PHF8, LUC7L, ACTG1, FYCO1, SPECC1, CSRP2, UBAP2, DDX39B, ASPH, STUB1, EIF3J, RFC1, POTEF, EIF3E, SF3A3, PA2G4, HINT1, ATG7, TACC3, DNPEP, DCAKD, ARL8B, SAR1B, TMOD3, TFG, CUL1, SCP2, IFT20, PSME1, NUF2, RCC2, HGS, LASP1, MED8, BMS1, UQCRH, FKBP8, DPY30, WDR62, NOL9, LMNB1, WDR26, LIMS1, MESD, SMC3, IRS4, HERC2, DDX3X, FXR2, FAF2, ANXA5, NUTF2, MBNL1, RAI14, CUL4A, RCC1, MON2, KRT8, ALDH5A1, DDX46, CLCN7, EEF1B2, TAOK1, IFIT5, UFL1, TMED4, CHEK2, SCYL2, HDDC2, EHMT2, APEH, KLC1, UBE2A, DHX9, THOP1, SRBD1, CHERP, STIP1, SMC1A, KIF4A, UFC1, HOOK3, DDX23, RNF14, MIA3, RBBP7, AP3D1, PCNP, EIF1B, ANK3, MTDH, COPG2, WDR70, CD2AP, EDC4, SEC62, FUS, COPB1, PSMD6, FAS, LSM7, PNO1, PDS5B, SYK, NACA, NCAM1, ABI1, NPLOC4, AAAS, LMAN2, RRP12, GIGYF2, KIF1B, KPNB1, MAGOHB, TPR, UQCR10, API5, SLK, CTR9, GFM1, HBS1L, FCHO2, BASP1, DDX1, VAPB, PFDN1, NAA50, PUS7, DBNL, TXLNG, UQCRC2, PEBP1, RPP30, ACSL3, EPS15, SNX3, PDXK, SYNM, DPP3, TOP1, UBTF, PDIA4, HNRNPU, KIF3A, PREP, USP9X, PRDX4, GALK1, NENF, VDAC2, PEA15, U2AF1, PTCD3, ARF5, CDV3, FKBP4, SRSF3, CDK4, RBM39, UTP18, HTR5A, POGLUT2, BICD2, PTBP1, XPO4, BRD4, CHMP7, AP1G1, PYGL, EIF3I, MCM2, PCNT, MATR3, SIN3A, NUCB1, PGM2, PYGB, PTPRF, CELF1, CAB39, NOSIP, IMMT, BAZ1A, HSPA5, TRIP12, BUD31, TBCE, CPT2, LAGE3, LRBA, SRPK1, NVL, PDS5A, CBR1, PABPC4, DMAP1, ROCK1, FLNA, PLRG1, SRSF9, LAS1L, DLD, GLDC, TTC19, ARL3, TTI1, CDC37, MAP7, ISYNA1, DIS3, CDC73, POLR2B, DNM1L, REXO4, STK26, HOOK1, RPAP3, AAMP, TPT1, IAH1, RPN2, NOC3L, PPP4C, SKIC2, ABCE1, NUP54, GMDS, DOCK7, PEF1, MYO6, ADPGK, DDX5, STT3A, UFSP2, ZFR, GPHN, PTMS, SCYL1, COG7, AP3M1, AHCY, SHPK, NCOR2, CEBPZ, POLR1C, PFDN6, LMNB2, LRCH3, AKAP9, SACS, KIF23, RFC5, PPP4R2, PGM3, BUB1B, CHD5, BPTF, POLR3D, GTF2I, VDAC3, LARP7, DDX52, NUMA1, STRBP, TAOK2, KIF5B, EPCAM, NAA25, CISD2, AP2A2, RCN1, COPZ1, KTN1, VAMP8, UBE2K, NSD1, EXOC7, ILKAP, LSM6, ZMPSTE24, RBMX, RBM12, CDC5L, CLPP, U2SURP, RAB9A, AP2S1, RAB14, PPP5C, ESYT1, CLPB, RAP1GDS1, RNF20, GAR1, TMED2, SON, ABCD3, SPCS2, NUP62, PPIL1, WDR82, IDI1, MDN1, RBM10, RBBP4, RTCA, EDF1, ATP5PD, CSDE1, PRDX6, NCOA5, HCCS, DDX50, PPIE, TLN1, WNK1, MTG1, LYAR, PRRC1, MIPEP, THOC5, NUP42, RAB5A, PDIA6, SRSF6, ZYX, ELP3, DDX24, UTP20, BID, ANK2, IPO4, ARPC5, TECR, PPIF, GIPC1, GAA, ERH, SRRT, SNX1, DUS2, SCRIB, RAB1A, XRCC5, H2AZ2, MAP1S, CTBP2, CETN3, UBE2M, PPM1F, OTUB1, PTPA, TBCA, SPAG9, STX18, ESPL1, KIF22, BAG6, VPS45, KDM5C, POLR2A, PHGDH, ETNK1, KIF1A, MYO1D, PRRC2A, LAMC1, DNHD1, NUFIP2, VRK1, SASS6, P4HB, LBR, HADHB, EPPK1, RBP2, NSDHL, NAMPT, SUGT1, PHTF1, COX15, PARK7, AKAP8, CNDP2, PGP, LARP1, CBS, CNOT3, SEC63, KLC2, CNPY2, CELF2, ADAR, COL4A5, POLR3C, HACL2, UPF2, BCAP31, EEFSEC, DDX18, COPE, SUPT5H, ACBD6, ROCK2, PEX6, TXNL1, CTBP1, THOC2, MTA1, FMR1, UBR4, ANO6, HUWE1, EXOC3, MGMT, DCTN3, TRMT1, HSPA9, SUN1, NDC80, PPIL3, PEPD, NUCKS1, PPM1G, KIF5C, RIC8A, HACL1, ARPC3, UQCRB, EIF3A, OSGEP, DCPS, TRIM28, DHX30, PPP1CA, CLINT1, HMOX1, PRC1, SACM1L, RAB5C, PRPF19, RRM1, PHB2, NBAS, CIAO1, ETFB, ARPC4, PANK4, TPM1, DBR1, RCN2, IGF2R, LETM1, TLE3, MSH6, MFGE8, PRKDC, COPG1, CPNE3, ATP5PO, DHX16, NUP93, SCO2, SNX12, MCCC2, FRYL, DDX39A, STAG2, SLIRP, GSTO1, IRGQ, BAG3, ACAA1, SUGP2, COQ8B, ALYREF, TOMM20, PRDX5, CORO7, SCLY, FLOT1, FKBP3, ASNS, HNRNPD, DMD, MYG1, HDGF, SF3B3, PIN4, OAT, PALD1, MTCH1, NAA10, HMGB3, DFFA, RNF40, AHSG, FXR1, PDCD11, NMT1, SUPV3L1, BZW1, ISOC1, HIP1R, KIF2A, AP2A1, TPM3, RMDN3, CNN3, CMC2, PMPCB, ARPC2, PDCD5, SYNE2, NPM3, RAB7A, ITPR3, FBXO22, ATG2B, GNAS, CASC3, DDOST, POP1, PUM1, SF3A1, MBD3, CDK1, KIF11, AGFG1, PSMD4, TIMM50, MTOR, TELO2, RBM3, PLIN3, RFTN1, EIF3H, HYOU1, TTF2, MTRR, APEX1, KHSRP, SFXN1, ACOX1, SRP14, TEX10, HEXB, SULT1A1, EFR3A, UBXN1, BLMH, TTC4, DDX56, HAUS3, TTYH3, MYCBP, U2AF2, SNX6, SYAP1, FTO, PRPS1, PSMD2, RAB5B, NIBAN1, DUT, PLOD1, SPTBN1, ORC2, GLMN, SBF1, NXF1, CMBL, KAT7, EXOC8, LTV1, UTP3, STAM2, ZMYM4, SMU1, SCFD1, ZFPL1, CDK2, AGPS, FUBP3, MSH3, ANXA7, OPA1, PGAM5, BCCIP, FNBP4, TOP2A, LAMP2, LMNA, CPSF2, NEFL, HPRT1, AIFM1, COPB2, ABCF2, XRCC1, MFN2, PHF6, COQ9, PELP1, SUGP1, NUDT9, GLRX3, RAB18, DHX29, NOB1, ENAH, ABCF1, CDK12, SF3A2, ELP1, IPO8, UBE4A, PTH2, UTP25, PCBP1, HINT2, ALDH18A1, HIBCH, LDHA, PSPC1, BLVRB, NOLC1, KYAT3, MOGS, MYO1C, CAND1, SHC1, NEK9, ARL1, RAB10, PUF60, STK24, SKP1, AP2B1, ATXN10, NSUN2, FANCI, PKN2, MPDZ, EXOC4, KDM3B, STAT1, DCXR, SF3B5, DHX36, AMOT, CHID1, HTRA2, TSR1, RTN4, EHD1, AQR, DDX6, RAD21, GNAI2, HNRNPM, STAT2, RGS10, ITCH, NUBP2, WDR77, CNOT1
Column: cb500062n_si_005.xlsx-Sheet1-Unnamed_0
Caption: cb500062n_si_005.xlsx

Genes (104): DNAJC10, HSPA1L, DNAJB4, DNAJC17, STUB1, DNAJB5, HSPA2, TTC4, HSPB9, CCT8, DNAJC25, CCT6B, FKBP5, GRPEL1, BAG2, BAG3, TOMM70, CCT2, HSPA1A, DNAJC28, CCT3, DNAJC11, CCT5, HSPA8, DNAJA3, DNAJB1, PFDN4, DNAJC2, HSPBP1, DNAJC7, HSPH1, HSPA9, TCP1, UXT, AHSA1, DNAJC1, DNAJA4, CDC37, PFDN1, HSPB2, BAG6, DNAJB6, BAG1, HSPB1, PPP5C, DNAJB2, HSPE1, HSPA1B, DNAJC8, DNAJB11, DNAJB13, IFT25, CCT4, HSPA6, DNAJC4, SIL1, DNAJB14, CDK5R1, TRAP1, PPID, DNAJC3, VBP1, DNAJC24, PFDN6, DNAJC12, DNAJA2, HSPA14, DNAJB9, DNAJC18, DNAJC27, AIP, CRYAB, HSPB8, DNAJC13, HSP90B1, HSP90AB1, PFDN2, BAG4, ST13, DNAJA1, DNAJC9, DNAJB8, DNAJC6, HSP90AA1, DNAJC30, CCT6A, BAG5, SUGT1, DNAJC22, DNAJB12, PFDN5, HSPD1, DNAJB7, HSPA12A, DNAJC15, DNAJC21, URI1, DNAJC14, DNAJC16, CCT7, FKBP4, GRPEL2, DNAJC5, HSPA5
Column: cb500062n_si_004.xlsx-Sheet1-Unnamed_0
Caption: cb500062n_si_004.xlsx

Paper: PMC4076015
